Gene lists read by software from the paper's tables and supplementary files (Rummagene). Names were converted to human gene symbols, whatever the organism studied; row order is not kept.

Genes (546): LRRC19 ZBTB42 CDK14 RAB11A CARF SPR TMEM237 ACER1 OR5W2 DNAJC14 MATCAP1 LIPE TSKS EGLN3 CCDC167 PTPRN PRPS1L1 LRATD1 NIT1 LHFPL4 DDX19B HNRNPCL1 PIP5K1B CABIN1 BTNL3 ANAPC7 OR5M3 TOP1 MMP28 CORO1C ZNF706 FLI1 B9D1 SLC16A5 TFAP2B CPLANE1 KDF1 YWHAZ EPN2 IL37 OR52I2 STX16 UGT2B11 PGBDF EMG1 CSF3 TMEM243 TMEM59 OR5L1 BBS10 EVC2 TMEM258 TXNRD3 CELA3B IGSF5 UGT1A3 MEGF8 RASA4 MEPE FAM216A OSCP1 OR51F2 PLPBP OR2V2 OR8H2 VPS29 HOXA9 SYT10 TRIM49D2 SLC45A2 DBT NKX6-2 PEG10 SYNPO2L ABHD13 JMJD4 NBPF6 CDK18 IL11RA ZFP82 SLX4 KDELR3 CEP83 STIP1 TOP3B CD163L1 GOLGA6D LEFTY1 UNC45A EGR3 KRTAP4-2 FBXW2 ZNF740 OR5T3 CDKN2D TEX29 ZNF223 SOS2 GSAP CFAP61 BBS5 OR5M11 KRTAP10-8 MCM4 LPCAT3 RAB34 UGT1A1 ADRM1 CLDN12 POU3F2 OR8H3 CD1D THAP2 OR5F1 DBI VSTM2B PYROXD2 RPL4 TMEM97 CFAP298 CFAP73 H2BC18 SPATA31C2 DEFB135 EPB41 TAF5 WDR83OS CATSPERT OR2AP1 ARHGAP20 SPESP1 LRP6 JUN TRAPPC1 HSPB2 S100A6 HLA-F TMBIM4 BHLHE40 LSM8 GARIN5B ANGPTL3 ARFGAP1 SLC33A1 OR8I2 INSM1 CIC PSMD8 OGFOD1 OR8H1 GAREM1 MRPS15 GPX6 FLRT1 SEMA7A BBIP1 XIRP2 AMY1B CKMT1A ANGPT2 DACT1 HJV BTAF1 RPE FCGR1A GPR148 KCMF1 LDHC GGTLC2 PIK3CB GPR62 KHDRBS1 SIPA1L2 FMNL1 THAP1 ST6GALNAC6 TFPI2 IFT74 UBE2C PARP3 KCNV2 OR1D2 PRB3 GPR75 OAF WDR12 UGT1A10 RUMY1 GALT TMEM150A BCL7B VPS25 NBPF15 NPBWR2 HIGD2A OAZ2 ALDOC ING4 GRIK5 BIRC2 ADNP2 AK5 CHRNB3 NGRN TNFRSF21 NOLC1 OR10AG1 TMEM102 SPDEF SUPT16H ADORA2B ARL5C MYO7A DNAJC5B SNRPD1 KRTAP1-3 PF4 PPM1F NPIPB9 ABHD14B CAPN2 CFAP141 AMER3 SEBOX NEUROG3 RAB17 LYPLA2 KRCC1 BCAM ZWILCH ICA1L ZNF582 DDX59 PNLIP KRTAP4-1 DAD1 ESCO1 PRAMEF4 ORAI2 PSME3 UACA PRKACA BCL2L2 ZFC3H1 SETD5 CSAD FAM222B WDR83 NKX2-1 MAPK10 ZNF705D RRAGA RAD9B ANXA1 DEFB123 AMDHD2 ACTBL2 CLIC3 TCEANC2 TCF25 RFPL3 S100A5 VTN SOX12 PDCD4 OR2B6 BECN1 GOLGA8O KRTAP19-6 BOLA1 ZNF547 CCL19 TENT5B MYL6B MED8 NOB1 NUDC GET3 KMT5B UGT1A7 ABITRAM RPP25L ALMS1 OR5I1 TTC28 ENTPD5 PRAMEF2 AEN HTRA2 MNX1 BCL2L2-PABPN1 MYOD1 DNAJC22 SLC22A14 ANKRD34A H2BC21 IKZF3 TNFRSF13C OR5M10 TMEM74 ASF1B OR2M5 EPB41L1 MANSC1 PAF1 SEC11A YTHDF3 SDF2L1 ACAP3 PLEKHG3 ISM2 FFAR3 ACSM3 ABHD3 POTED STEAP4 MAP2K1 KRTAP12-1 ELL3 ZFR GOLGA8R ECE1 SF3B4 CXCL17 UNC119 LMTK3 USP39 ACADL DMC1 SLC27A5 PPRC1 RRP15 TPM3 ZNF830 E2F4 ZNF616 SEMA6D SNAPC5 C2CD4A NPY5R LRATD2 CALHM2 ZNF770 RPS14 CALCOCO1 ADRB3 SFTPB PIGV DEF8 APRT VCPKMT ARHGEF26 PHB2 MCMDC2 HMGB4 MYO19 PTGDR2 SAMD4B MARCHF8 LSM12 MZF1 SESN1 HOXA6 TMEM145 TIGD6 TCTN1 UGT1A9 RNF11 NABP1 TRNP1 RDH5 ERVV-1 IFT20 EEF2 GPALPP1 FEZF2 BBS2 ORMDL2 YIPF2 ERVMER34-1 UGT1A6 NSD1 NSMCE4A ALG2 TCP10L MPV17L SPAG11B SARM1 RLN2 ITGA3 GTPBP10 PSMG3 ZDHHC12 FIMP1 STPG4 GCG PRR19 CFAP20 CNOT10 PTH2R FASTKD2 SCGB2A2 OR8K5 ZNF57 ZBTB8A KRT36 FBXO2 HES7 AKR1B15 GALNT1 HDAC3 KRTAP9-1 CCL27 INA TMEM200B RBM22 H4C11 UGT1A4 PAFAH1B3 FADS1 CLTCL1 KRTAP5-6 C22orf31 MILR1 RASA4B ULBP1 GPR151 C2orf68 SAMD1 KRTAP9-3 RRP9 TSSC4 IGSF22 KLLN NBPF4 OR10H5 PCGF6 POLDIP2 OR5T2 GPX5 CAPNS1 RHD TREX1 DAAM1 MPHOSPH8 MED9 UGT1A5 UFC1 FGFR1OP2 OR5M9 PCBP4 TM7SF3 PPTC7 VSTM2A TMEM92 GULP1 KLHDC4 CLEC4D MTMR11 TBX21 OCM NLRP1 FAABTP COMTD1 PIGW BRDT PNPT1 RPL36 RAD21 PRSS12 ARID1A OR8J1 SDC3 C1orf53 OLIG1 LLPH NME9 PCCA FADS2 SIGMAR1 S100A3 NOP16 CYP2C19 UGT1A8 VMA12 SEC63 USP12 HOXA5 PINLYP CAD TP53TG3D MAMDC2 ATP2A2 OR5AS1 GPATCH3 SGCE EGR2 WNK4 ZNF629 KRTAP22-1 USP21 C5orf63 UBL3 NUTM2G RASD1 HOXC11 NBPF14 U2AF1 OR8J3 SKIDA1 KCNT2 TNFAIP1 RBSN SCARA5 ATP6V0A1 RNF181 FZD2 CSNK2A2 PER2 ZNF595 HLA-C CSTB TMEM190 ATP5MK CEP295 DMTF1 HOXB9 BTN3A2 OR8B2 KANSL1L B3GNT3 GPR21 C7orf57 GSTM2 MACROD1 S100A4 PLEKHH3 ATF6 SHISA8 CPT1B CTNNAL1 SYNPR DHPS RABL2B FERMT3 CHKB
Column: 40246_2022_440_MOESM8_ESM.xlsx-Sheet1-Unnamed_5
Caption: were enriched with variants associated with 217 features at FDR < 0.01 (Additional file **8**)  Additional file 8. Table S7. List of all significant gene-feature associations by MAGMA

Genes (2171): NLRC5 KATNBL1 YIF1B DAB2IP ALK CLEC7A GRID1 BECN2 DGKI CLDN1 HARS1 ANPEP DHFR SLC7A11 ILRUN FLI1 F10 PEX5 MYRF MTHFD1L WNT5B TNR LRRC7 ST6GALNAC5 INTS8 RCAN2 LAIR2 FAM167A CERT1 DLGAP2 ZNF469 SOS2 PCDH7 KIAA0586 MCTP1 DYTN TLE5 NFAT5 SLC13A1 RASD2 OR52I2 TRAF5 GLP2R CEMIP2 TRPA1 GRIK3 SCARA5 RFX8 CERS6 ZBTB7C ANKRD60 GNGT1 RCSD1 PUS7 MEAK7 SFMBT2 ITGA2 SERINC2 CERS3 ZNF326 BNIP2 BLACAT1 CEP135 MCM5 CREB5 ERC2 RUNDC3B SEMA5B ANGPTL1 TUNAR DUSP10 LRRC74A SV2B FBXW11 MPHOSPH8 KCNV2 KDF1 SELENOI ZNF609 THOC5 FNTB PAPSS1 HERC1 PRICKLE2 FER1L6 AP3M1 CDHR3 DLG2 ARHGAP44 RARG PATJ TBC1D22A KRT23 MYOM2 FGF12 PCP4L1 ACSS3 ENTREP2 KCMF1 GALNT18 BIRC6 JHY TMEM106B ANKRD33B DENND5A RTCB SAAL1 CAPN2 BCL7C ATP7B TSPAN5 SH3GL3 MRPL28 EPB41L4A KCNK13 SLC25A16 TNRC6A SLC30A5 DNAJC10 KCTD15 MFAP4 GSE1 GLRX3 CLCA1 CBFA2T3 SLC45A3 ITK HPS1 ZNF91 ACOX3 SPRING1 RHOBTB3 NLRP2 SLC44A5 NECTIN2 CDH12 EVI5L ZEB1 ELMO1 ARHGAP18 SUGP2 RBMS3 SEMA6D SLC10A7 MICU3 IGFBP7 FAM81A GTF2F2 CFAP95 CPM NLRP14 LRFN2 PCSK6 MC5R KCNS3 PSME4 CLIP4 CATSPERB TCHP PLCH1 CA8 SUGCT DYNC1I1 CASR PLK2 FGFR1OP2 ATP8A1 ESPNL TPM3 TENM4 DIMT1 HS3ST4 PNPLA1 B2M ITPR1 PACRG FOXRED2 SCUBE2 REEP5 USP43 MAP1LC3B2 CCDC85C CABLES1 C4BPA PHF19 CSNK2A2 JAZF1 GSDMA GABARAPL1 PTPRE ADAM12 DNAI7 COL24A1 ZC2HC1B ZHX2 CFAP52 RHBDF1 EPS8L1 NOX3 OSBPL6 TGFBR1 DAZAP1 PARM1 SHLD2 NXPE2 LDAH GRIP1 ABCF3 MAP3K20 MAP4K2 DENND1A SLC8A1 CSMD3 ZFPM2 PKD1L2 UBE2Q2 PPM1K ABCB11 TMC6 COX7A1 CPSF2 KIF26B NEK11 TPD52L1 KIRREL3 FLYWCH1 SLC22A23 DUSP29 MLXIPL PABPC1 UTP25 BST1 MUC22 POU6F2 OSBPL5 EVC SLC12A8 ZMYND8 PTPRG AK8 SNX31 S1PR5 ARHGAP22 MDM2 PIEZO1 HS1BP3 MYL2 NSD1 TRIM69 SLC9A9 TMEM236 MAP3K21 RPAP1 CACNB2 ZMAT4 KCNA3 HKDC1 SIRAL2 ESRRB MTUS2 DPH6 LOXL2 CTNNA3 SNTG2 CORO2B LIG1 ARVCF PDZRN4 KIF19 SAYSD1 CRISPLD1 TBCD FBXO39 JAM2 ZNF143 KCTD1 FGF17 STX8 EPHB1 SH3PXD2A SLC39A5 VWA8 CAMK2B NR0B2 CIMIP2C LRP1B PARD6A UBXN7 ZSCAN18 BRCA2 ANKRD44 LARP4B SUMF1 UPP2 MTHFD2L FOXA1 USP33 SPACA7 CCDC85A NTSR2 LARGE1 KCNH5 SMG7 STX11 STRN3 RAB37 ITFG1 DPEP3 CDKL1 TOX PDSS1 BTC MAF RETREG1 PIGF BLM KRTAP19-7 PYROXD2 SLIT1 WWTR1 ST18 TRPM7 DEFB135 CCZ1 KIF1A OTOF DAAM2 HSD17B3 HEMK2 KCTD5 POLR3B TLL1 NFIA CFAP97D2 PI4KA FAM151A PPARGC1A IGFN1 SLC16A5 DELE1 XYLT1 SLC10A6 B4GALT7 NOP14 KCNN2 LRP2BP SCARA3 CKMT2 CTNNA1 PDGFRL THNSL2 SLC9A8 SVEP1 WWC1 NRCAM MYH10 HIVEP1 AGBL1 ADAMTS2 KCNF1 MCM9 KERA SPRR1B TFDP2 TMEM117 PGPEP1L ATP6V0A4 AGO2 STEAP1B RGS20 RBFOX1 LINGO2 DOK7 IMPACT ABLIM3 SSBP2 SLC41A3 COL6A5 SHISA6 PRDM11 NDUFAF6 SERINC5 SUCLA2 MYSM1 SETBP1 C10orf67 MRGPRX2 PLEKHH2 FLT4 LACC1 ANKFN1 ZNF19 INSR SKAP2 HMCN2 CAMK1D FSIP1 DNAH2 MOCOS PREX1 ZFHX3 LNX2 DNAJC5 LPP SYNGR2 ELP2 CA10 ARSG MSRA SIPA1L2 TSEN54 NUFIP1 EXO1 IQGAP3 ZNF316 FGD3 PSMC3IP SLIT2 SBF2 HOOK1 HAPLN3 ABCB1 TMPRSS11E RASSF8 ACADL MATN2 LMO7 PRDM6 CCDC88A ARPIN SGCZ NRG3 PRR5-ARHGAP8 ASIC2 LDB2 GRID2 SERPINB8 DNAJC21 E2F3 TMTC2 MYLK4 TM2D2 PKIB FMOD ZNF385B MICAL3 FYB2 ZNF804B BDH1 AHSP STK35 SYNGR1 KLHL36 MAP3K9 PXDNL ZFC3H1 CDC25B HHLA2 PDSS2 CD36 ZBTB20 LTBP3 CCDC190 GPD1L ARAP1 DPP10 APBA2 TNNI3K USH2A PTGER2 ABTB3 RALGAPA2 L3MBTL4 RIC8B FBN1 PTPRS PLEKHD1 SPATA16 PTPRU SH2D4A DIAPH1 UPP1 TRAM2 CLEC2A JAK1 GALNT10 RASGRF2 TOP1 ATP6V0A1 NEUROD2 CUX1 EFCAB6 GULP1 ADAMTS12 AHR PTPRN2 MYBPH SH3GLB1 MYH7 GCG GALNT2 ATOSA PCDH9 RALGPS1 RHBDD2 RUFY1 CLASRP RYR3 PARD3B RAB11B PIGZ TM4SF20 DOCK8 CNBD1 HOXA6 WDR49 SSR2 CHAT TBC1D4 CNKSR3 UNC5D ADGB AMOTL1 MAML2 KCNA5 KCNJ6 UTRN MINDY4B C14orf132 SHLD1 APBB1IP TBC1D12 ANKIB1 FSTL4 SMPD3 CENPE SLC6A3 ADGRD1 CACNG2 TACR1 ELK3 KIFC3 PKHD1 PLPP4 PDE6A BPIFB3 MAPK10 TNIP3 CACNA1E TCEA3 HBE1 MYOM1 TBXAS1 TBX21 PZP NDUFA8 PKP4 XKR9 SAMD4A WDR35 PTP4A1 PTPRR PNP MALRD1 OR4D2 SLC22A15 SMAD6 CEP63 ABCG1 EXD1 UBE2J1 CELF2 SNX30 NDUFAF5 SYCE3 CYBRD1 DNER C12orf42 YTHDF3 CACNA2D1 ZNF473 SEMA5A BMP2 UMOD EIF4G3 PLCB1 HIVEP2 DHX37 NPC1 RIMS1 SYT16 SLC12A3 ELAPOR1 STARD13 PTGDR2 UPF3A DYNAP FARS2 SCUBE1 FAS MARCHF1 SLCO4A1 TAF2 BBS9 DRC9 SLC9A3 SLC44A1 ZNF423 DGKG FGF14 NRF1 CNTLN TASP1 ASB13 VSX2 MSX1 SNX29 PLCB2 F5 MERTK DSP FREM2 CHRNA9 ITGA6 HTR1E TPST1 CHL1 MAN2B2 ATP8A2 SHANK3 DCAF5 IQCJ-SCHIP1 PTPN7 PHF2 ABCC4 DSEL RUNX2 DYNLT2B MYF5 PPFIA1 CNTNAP4 NGF MLX TMCC2 TMX4 METTL21C XXYLT1 KBTBD12 PIK3C2G DDIT4L EEF2 FBXL18 PPP1R3A AGBL3 CNTNAP5 PCDH17 FAAH CEACAM20 PIEZO2 IL1RAP ABR ERG PPWD1 KCNIP4 EPHA7 GPAM VAV1 FGGY PLCZ1 DDX60 TARS3 F13A1 CNTN4 CHMP4B LSP1 ZMAT3 CALD1 KCNH7 PLCG2 AMPD2 ABO ASTN2 ANK1 SLIT3 SNAI3 NBEA DCUN1D1 ADISSP TOLLIP SRGN GNAI1 EIF3D TRIO PBLD DDX47 CEP83 CALCOCO1 TMPRSS13 PDE8A SNRPC MTHFS PHACTR3 TMEM33 PALLD NR5A2 FAM151B ARHGAP10 SETD5 CNTN6 LPIN1 CDK8 PLEKHS1 NXPH2 TRIM6-TRIM34 PRKAR1B PLB1 FN1 PCTP SLC7A7 TTC27 ZNF804A RAB31 KCNN3 MAPKAP1 TUSC3 SMARCAD1 CCDC149 SORL1 PLCL1 BMP4 NPAS2 LRBA CD96 KIRREL1 NELL1 ANKH SMC3 MMP26 TRDN MYT1L PID1 FAF2 PDCD11 MYH11 THADA ZNF385D ADM2 TM4SF18 IL17B ARHGAP24 INPP4A KRT84 DAPK2 FGF22 FLRT3 MPP7 HPSE2 PDPN AGL COQ3 ALPP CTPS1 IRS1 PRDM2 CPPED1 PAPPA2 DTHD1 IL2RA TEX30 PPIF SH3BGRL2 KHDC1 HRH1 CARNS1 COL5A1 ATF6B VEZT CDK6 EDNRB BCL2L11 PDZD2 CUEDC1 CPE ECE1 ADGRF5 NTRK3 RUFY4 ANKRD50 DNAJC5B DDAH1 TSPAN18 CABP1 HSD17B2 GRM4 ARAP2 SLC36A1 UCK2 PTBP3 CNEP1R1 LRRC4C KRT7 PPP2R5E PSMA8 AGAP1 HMGB4 SHROOM3 DYM ALPK2 ADARB2 CRISPLD2 MAPKAPK5 BHLHE23 KAZN NUDT5 LHFPL3 DDX59 PGM1 PRKD1 LAMB1 PODXL NEUROG3 DSCAM WNT7B CSMD2 KCNIP1 CLVS1 VPS54 CCDC57 FAM209B FBXL4 GRIK2 ETV6 MAMDC2 PLSCR1 SASH1 CHST6 ARL15 SGCG CCDC141 DNMT3B ICA1 ALDH1A1 FMNL3 DSG3 OTOR TMEM232 ARHGAP23 UGT1A6 CHRM3 GRIA1 ARHGAP31 PRSS16 EN2 MACROD2 PRICKLE1 LTF BIVM PRR15 BIN2 EVC2 EIF2S3B SLC17A9 NUCB2 SRP14 MUC21 NMT2 PRKCQ CMTM8 ABCB9 DRC1 TPCN2 MMP2 CFAP36 KIF1B ANXA11 MCM10 CAPN5 NCAPD3 SRCIN1 CACNA1C BBOX1 DSCAML1 COL4A1 FAM20C VAT1L SPMIP2 CC2D2B CLEC16A COL6A6 TNRC18 ANXA13 PRIMA1 BANP CPNE1 TMEM170A WDR17 PAOX DNAH10 PRR23E HEG1 BMPER MKX LRP2 ENOX1 HECW1 CCSER1 KCNQ1 CNTNAP2 FAM13A ARHGAP42 REEP1 CDH22 CAMTA1 ELAVL1 MYH6 C1GALT1 ZFPM1 TLCD4 DHRS7B GMNC SDS ZEB2 RGS7 CCDC81 TNNI3 SLC29A3 SGIP1 ABCC1 ACAN GALNTL6 PRLR THRB COMT MTCL1 RBM19 PAX2 COQ6 CRYBG2 LTBP1 NRXN1 VEGFC TMEM132C ADGRV1 HIVEP3 PRKCE KALRN MCC CAVIN1 UGT1A5 F7 ZNF827 TNPO1 RNF220 NDUFB7 AEBP2 GRIN2B NNMT CMSS1 CELSR1 FOXN3 ZNF547 MSANTD1 COL13A1 ANK3 ANKRD29 EGFLAM ALAD SYT5 HSF2BP GNG2 ITGA3 SEMA3A LCMT1 CPNE7 TNFRSF10B CACNA1A ZNF724 WDR1 HSPA12A KLK6 SCN4A DHRS1 SSX2IP TMEM71 GPX5 PTGER4 WFDC1 LOC107984203 PDCD1LG2 TXK RPE AFAP1 MMP11 TIAM2 DNAAF1 POR IL1R2 KCNA2 ZNF835 SMAD2 AKAP12 SUPT3H GCNT4 BLTP3A SLC24A3 MKLN1 PRR16 ROS1 RIMS2 DNAH9 ELSPBP1 CELF4 TNFRSF13B ARHGEF12 GSTP1 RNF130 SCN10A ANKDD1A ZNF704 FBP2 ZNF618 NSUN7 NTN1 PTH2R LYZL4 ADAM28 TSHZ2 TRPM1 TOGARAM2 CALN1 DAB1 AK4 TLN2 RORA TRPC1 SHANK2 TTC7B BHLHE40 CAPN11 CNR1 LSAMP EFNB2 GAP43 SORCS1 SCAND1 S1PR4 PDCL2 BIRC2 CYP2C18 LDHC TRIM5 ABCG2 NRXN3 DSE TRERF1 SORCS2 FKBP6 CFAP46 NGEF MLLT1 TTLL7 FAM237B FGFR2 SNCA SVIL RP1 TMEM86B LHFPL2 RPS6KC1 TMEM243 CUX2 GBP7 RPRD1B ABCC3 GSAP TMEM63C MINDY4 DPYD CDH13 RTN4RL1 SCYGR8 MYO5A TOX2 DOK6 BPIFB6 TBC1D2 GNE GALNS PMS2 ATP13A3 TTC39C OR8D2 PDGFRA PNPT1 SGCD CHD6 BCAS3 APOA4 C4orf50 DNAJC3 EPYC GM2A STXBP5L NEGR1 CCDC174 FAM107B COL25A1 GAB2 IDE STRN TSPAN8 KIR3DL3 RAB30 MMP16 DNAH5 PKP1 LITAF SLCO6A1 IRF2 FAXDC2 RFXAP NEBL ADCK5 MRPL47 USP3 GLI3 OPCML TSPAN9 SIM1 APBB2 GLI2 FBN3 REXO4 HPCAL1 RHOU GUCY1B1 ADCY8 ERVMER34-1 TBC1D1 EPB41L1 CAMKK2 RGS9 CACNG3 ZBED3 CD1A GDA CRTAM BRINP3 HHIPL1 DPP6 GLB1L2 TP53I11 SRBD1 ZNF12 HIPK2 ZNF496 ZNF653 SNTB1 MBOAT1 PTPRT ITPR2 QPCTL PDE7B PSTPIP2 BCL7B PDGFC HACE1 C3orf38 ABHD2 CABCOCO1 TP63 C6orf58 ABHD10 DTX1 DROSHA ANAPC10 TANC2 GRK1 NSMCE2 PKNOX1 FBXL14 CTBP2 SMARCD2 CSMD1 LCORL GNAT3 GMDS ZNF555 SPATA4 RGPD2 FNDC3B TSKS UPK3A TMEM82 STPG1 FAM135B DOCK1 ERICH6B OSBPL2 ITLN2 BFSP1 COLEC12 NALCN RGS6 BPIFC ADGRL3 JAM3 DISC1 NPAS3 SPRED2 TMEM163 AKAP9 PLEK2 EYS ABHD17C SOX5 EIF2AK4 ALPK1 ZNF518A NSUN2 EFCAB11 RD3 CIBAR2 THSD7B CARMIL1 ADAMTS17 CENPB NGRN CNTN5 GLRX PTPRZ1 MEGF11 CTNND2 ANGPTL3 ARHGAP15 TMEM74 PDE10A LOXHD1 AK7 ATXN10 EXOG ENTREP1 TMPRSS15 SCAPER PRDM16 RNF146 CEP55 SACK1G ATG7 MYRIP RNF212B SYNE1 SCN3B MAD1L1 BTBD9 SMIM12 CHRNA4 TMPRSS5 GPALPP1 AK5 MAGI3 GRM5 ROBO1 GLYAT SLC22A25 NEURL1B C10orf95 PEX5L LIN7A NRDC DMTN CAPN3 SNPH EEFSEC CTSO SLC67A1 EBF3 AMPH GUCY1A1 NRAP RAB3C MAP3K12 VWC2 MEIS2 RAPGEF4 MLYCD NFATC2 EXOC3 LGR5 AGMO SYNE2 PAMR1 TENT5A PPIAP59 MGAM2 ANTXRL DENND4C MMS22L NLRP11 SERPINA5 NXPH1 TCF20 CXXC1 FAM171A1 FTO ATP6V1B2 HMCES CYP4V2 FGF1 CFAP418 GPR151 CPNE4 HERC6 TMCO4 ESRRG SBSPON COL4A3 LRRC75A LASP1 WDR33 DIPK1B XRCC4 VWF GLIS3 ANTXR2 MAD2L1 TRIM61 HTT MED9 KCNMA1 DZIP1 PADI6 KMO TAFA2 DMRT1 NFIB CLEC1A GYPC CEMIP GRM7 TIAM1 ARL8B ANKS1A SLC7A2 ALOX15B ZMIZ1 CYP2B6 KLK11 DICER1 SMG1 SLC28A3 HOXA13 FAM53B TVP23A FA2H ANKS1B MS4A10 TNFAIP3 NPLOC4 RHNO1 DCC RDH14 SHTN1 AFF3 SPATA3 KLHL23 PROM1 H2BC5 S100A5 PTPRM PCDH15 KLHL29 RNF19A PAPSS2 TRPM3 BARX2 WDR77 FIBCD1 COL23A1 RGS17 C8orf89 SPOCK3 SPSB4 SNRPN CWF19L1 LIMK1 STUM MTX2 ZBTB16 ITGA11 RAP1GAP ASB1 SLC26A4 RHBDL2 CDH2 NARF TCP10L GPR142 CHAF1A LIMCH1 BTBD8 PLXNA2 COL26A1 RIPOR2 CFAP20 JUP CRMP1 BAALC PELI2 C7orf57 EN1 PALM2AKAP2 RHEX CADM1 NADK2 OSGEPL1 SETDB2 AKAP6 ATP11A ROBO2 SEMA3C CABIN1 COL4A2 SAMTOR RUVBL1 TMEM14A UGT1A4 OBSCN GRIK4 TOMM40 ODAD1 PRR5L GALR1 UGT1A9 C1QTNF1 ZNF276 C4orf17 ANKRD40 SYNJ1 ROR2 PRMT3 NPFFR1 SLC16A10 MCOLN2 SOX6 TLE2 KRTAP19-8 CLMP TBC1D5 SPTLC1 ACTR8 SLC28A1 HYCC1 C18orf63 MELTF NRG1 RBM20 LAMC2 RDH5 GUCA1A OPALIN LHPP XIRP2 VWDE WLS RELL1 NTRK2 MUC16 SEL1L2 PDCD2L TM7SF3 YAP1 WWP2 PLEKHA7 USP2 ISM2 SLAMF1 FAM20B NOTCH4 SLC1A1 SERPINB5 ATP8B4 ABAT MAPK8 MRPL14 AFAP1L1 CREB3L2 ODAD2 PTGR2 IDUA KLRG2 SLC2A7 ARFGAP1 DLX3 GCFC2 HLA-G DENND4A VAC14 PARP6 MAP7 UBE2QL1 SLC4A10 CEP128 SI CHUK TRANK1 AQP4 GANC FBXO2 AXIN1 PLAGL1 UTS2 KIAA1217 GPR15LG FGF18 JAKMIP2 CDC42BPB NFATC1 CSRP3 SHISA9 ME3 ITM2C EBF1 CACNA2D4 KDM4C WASF3 NCAM2 MYO16 POC1B STEAP3 CERS4 CADPS TRIM38 NDFIP2 COL28A1 RFTN1 NCOR2 GCSAML ASXL3 CAPZA1 OOSP3 NLRP7 WWOX SDK1 BBOF1 SH3GL2 DAD1 TMEM94 TRPS1 DDC SLC6A6 OCA2 RRAGD RUNX1 ACKR5 RASGRF1 FLG WDR72 ST6GAL1 HHIPL2 RNF217 ERCC6 TNC ATP9A PARD3 CHCHD6 CA5A CDH23 RERGL VRK1 RALA SMCHD1 LMX1A HECW2 CPVL PLXNA4 SPDEF BCL11B VAV2 ACOT11 RNASE7 ADGRB3 DNAH8 OBP2A C5orf63 PTPRD CMYA5 KDM4B ILDR1 LRRC20 SEZ6L IL18RAP CAMK4 TTLL10 ANO6 MAGI1 CDH4 TMPRSS11D SLC45A2 N4BP2L1 PPA2 DCLK2 SNX5 KCNJ15 PITPNC1 RAB38 NRAS TEKT2 PREX2 SLC35F4 ALX4 TTC6 SFXN5 PCSK2 GAPT MOB3C TCERG1L MRLN SPSB1 SLC25A21 PYGM PLCL2 DPP4 MAGI2 SLCO1B1 ATG16L1 TMPRSS9 ANGPT1 ARID1B HDGFL1 NCR3LG1 DMRT2 KCND3 TRAPPC5 NPR3 DNAJC8 FSTL5 LATS2 SRGAP3 CA6 TMEM132B MEF2C CABS1 ERI1 RGS5 AOC1 SPTBN1 COL22A1 KLK10 ITIH5 SLC14A2 ZNF277 MATK OSBPL10 MTUS1 KIAA1549L EIF3A AGBL4 CD300H IQCE MAML3 PRRX2 MAP1B VPS4B EPB41L4B PPP1R16B PANX2 ARMH4 SYT1 KCNH8 MCPH1 WRAP73 NUB1 SYNDIG1 ELAVL2 RELN BRINP2 SLCO2A1 STXBP6 NOL11 GNA15 CFDP1 EPHA6 CACNA2D3 HUNK DTNA ATP2C2 FBXO47 MYOF PLEKHG1 COL15A1 SLC16A9 UBASH3B BCL2 DCLK1 EGF TAS1R3 SYNPR TAB1 PHC1 CCDC50 TEP1 MRPL21 PINX1 QRSL1 CDK14 PEBP4 C8orf34 TMEM156 DGKH SIGLECL1 CALCR PSD3 MLLT3 ZNF407 RHOH GALNT17 SCRG1 C9orf72 EML4 PLEKHA4 CCDC3 USP47 MED13L PVALB SLC19A1 PEX14 PLCH2 PFN2 WDR7 FHIT PIERCE2 NUAK1 STK33 ATF6 NR3C2 SINHCAF LDLRAD3 ZNF517 HDAC9 EPHX1 SLC39A11 SMIM24 FANCL MIGA1 CPN2 CHST1 PLA2G7 CFAP141 SLC25A48 TRIM22 CDYL2 AUTS2 PRDM15 TMC1 GAB4 FMNL2 PPARA TENM2 TRIML2 FTCDNL1 SSUH2 PCSK5 CCDC7 ZNF429 JAKMIP3 CHID1 GPX6 HMGA2 TAFA1 PNLIP PCM1 TTLL5 TACC2 MOSMO DIS3L2 CREBRF ITPKA SORBS2 FRK TMEM86A OSGIN1 SNTG1 NDUFV1 PHTF1 PRR33 KCNJ5 TIMD4 C1QTNF2 ACACB CDH17 SSPN BACH2 ARL13B NECAB2 NXN STH KRT3 TGM2 FBLL1 IL16 CNTN3 LCOR TMTC1 SLC24A2 GPC5 CHAC1 DIDO1 MAP3K7 NOB1 ECEL1 NTM ELOC ZNF536 GLP1R RAPGEF5 FRMD5 ME1 VCPKMT TSKU IFT54 RNLS TRAK1 TAP1 COPS4 LRRK1 GSX1 PDZD8 LINC02210-CRHR1 RPS29 ABCA4 SLC17A6 ZNF26 CR2 PPP2R2B MS4A12 ANK2 ATP10A TENM3 MRGBP MMAA SLC4A8 UGCG MICU2 KCNC3 SGPL1 SLC16A12 NAV1 BSND NDC80 KCNJ11 MRE11 PDXK TMEM132D PDE3A DHFR2 PDLIM4 ADAMTS8 ZNF366 OSBPL1A OLFML2B EGLN3 FBXO17 LYPLAL1 TCL1B NKAIN2 NCK2 UNC93A MBD3L2B DPF3 NOS1AP ADGRE1 SV2C EPSTI1 RIT2 NCKAP5 ULK4 ZFR2 OR13C4 KCNMB2 RPAP3 KLK7 RBM28 ATP2B4 SPEF2 RPTOR COLGALT2 ATXN1 C4BPB USP15 AIF1L ACYP2 TTC28 SLC25A28 SCN5A TES NAALADL2 RNF227 FOXP4 MECOM ECH1 HIP1 SH3BP5L ZNF717 RFC3 FGD6 UNC5C NAT1 GNA11 NDC1 SKA1 FBXO38 HLA-E TVP23B MYO9A WDR83 QSOX2 KCNMB4 TGM6 B3GALT1 RBMS1 STAT1 L2HGDH TFG KRT40 LNPK ERC1 PIWIL3 BABAM2 AP1M1 ALS2CL SLC15A1 MGLL BTNL2 SLC4A4 KRTAP5-6 ESYT3 TSHR LRWD1 TMEM255B DOCK2 CEP85L KNL1 LZTFL1 SLC8A3 RTN4R FRMD4A PRKAR2B LRRC38 SLC13A3 AGPAT4 ETV7 ACAP2 SPC24 SLCO1C1 CDSN ADAMTSL1 PTGER3 QKI B4GALNT3 OXR1 TNFAIP8 LMO1 CCDC148 CCDC40 SERTAD4 LAMA2 EIF2AK3 LMNTD1 ENPP6 CYB5D2 PLA2G6 LRMDA ADAMTS3 KDM3A GARNL3 ETFRF1 GABRB1 VIPR1 ACSL1 CEP112 SLC5A4 CYFIP1 CRYGA GALP ALDH1A2 GRIN2C EPHA8 CYB5A FGD5 TLL2 RAB28 ACADS FOXK2 AHNAK DPYSL2 SPTLC2 PRKAG2 EML6 TAFA5 SRRM4 KLHL31 FAM174B NTNG1 AP3S2 MBTPS1 PRKN IFT74 KCNQ4 HHAT DGKB DNAH11 STK10 PIWIL1 ICE1 ZP4 THEMIS NKX2-1 ADAMTS16 SLC25A26 GBP6 NEK10 CPNE8 PDLIM2 UNC5B B4GALT1 TRHDE MGAT5 RGS12 BRD2 MIA2 ZDHHC21 CCDC170 CHAF1B GRAMD1B FAM117A DOCK4 STK32B CASP7 CAPN1 UBE3C EHF AP2M1 ZSCAN4 ANKRD26 PKNOX2 ADAMTSL3 CRADD KIF16B LUZP2 ERBB4 KLF12 SLC36A4 TET1 SNX16 ARMC3 KCNQ3 CAP2 TRABD2A CHMP5 PLD5 ANKRD6 IFT43 CHRM2 B4GALNT4 SYN3 TBCE ZBTB8A OLFM2 CUBN NAA40 FAM169A LCP2 CFAP61 ATP13A4 PMEPA1 DLGAP1 TM9SF3 RARB BPGM LAMA5 ZBTB14 LOC105377864 LGMN SDK2 CWC22 EPB41 IFNGR2 NLGN1 PDK1 EGFR TCF24 METTL24 TEX2 ID4 DNM3 CCR6 KRT4 ZNF48 FRMD3 AKAIN1 STK31 HOXC5 TRAF7 PLXDC2 ST13 KCNA6 CYBC1 RNF32 ABI3BP ZCRB1 MYRFL TRPM8 ABLIM2 LIMD1 LYSMD4 INPP5A IMMP2L DHTKD1 HYDIN SPIDR COA5 COG6 CHRNA3 PLA2R1 RNF150 ANTXR1 NAV2 CLIC5 ARFGEF3 MSI2 SEMA4D KIAA0753 OSBPL3 QSOX1 KHDRBS2 SCGB2B2 ASPH UNC13C POU3F2 GNAQ PROX2 ZNF282 OVGP1 PPP1R13L MAP3K5 CCK ST6GALNAC3 STAC MME KLHDC4 GBF1 MGAT5B TLR2 TMEM63B GPC6 PGGT1B RASGEF1C TSLIG1 ERCC3 MINDY3 COG5 KCNQ5 PLA2G4C OXTR CTNNA2 SLC5A12 PLOD2 PLPPR5 ACTR3B ZFR
Column: 40246_2022_440_MOESM6_ESM.xlsx-All_signif_associations-Unnamed_15
Caption: 2 for associations involving identified metabolites with p < 5 × 10–8; Additional file **6**  Additional file 6. Table S5. List of all genome-wide significant variant-feature associations

Paper: PMC9730628 (part 1 of 2)
